Paper: PMC11368872
Gene lists read by software from the paper's tables and supplementary files (Rummagene). Names were converted to human gene symbols, whatever the organism studied; row order is not kept.

Column: Table1.XLSX-Genentech_designSummary-Genes
Genes (8): ASXL2, ATE1, DLG2, DNAH14, TCF20, TERT, TMCC3, TUBGCP3

Column: DataSheet1.docx-1-Antibody
Genes (10): CCR7, CD27, CD4, ENTPD1, FAS, HAVCR2, LAG3, PDCD1, SELL, TIGIT
